Paper: PMC7746356
Source: Rummagene, which extracts columns of genes from supplementary tables. Genes are given as human symbols even where the study used another organism, and not in the table's order.

Column: aging-12-103965-s004..xlsx-Sheet1-Unnamed_3
Caption: ARENRF2 pathway, monoamine transport, and fatty acid elongation were acquired from the MSigDB (http://software.broadinstitute.org/gsea/index.jsp) (**Supplementary Table 3**)
Genes (5): ACTB, ALOX15, CREB1, DERA, ELOVL1

Column: aging-12-103965-s004..xlsx-Sheet1-Unnamed_4
Caption: ARENRF2 pathway, monoamine transport, and fatty acid elongation were acquired from the MSigDB (http://software.broadinstitute.org/gsea/index.jsp) (**Supplementary Table 3**)
Genes (5): ADORA2A, CRYZ, CYP1A2, ELOVL2, G6PD

Column: aging-12-103965-s004..xlsx-Sheet1-Unnamed_5
Caption: ARENRF2 pathway, monoamine transport, and fatty acid elongation were acquired from the MSigDB (http://software.broadinstitute.org/gsea/index.jsp) (**Supplementary Table 3**)
Genes (5): ADRA2A, CYP2C18, ELOVL3, FOS, PGD

Column: aging-12-103965-s004..xlsx-Sheet1-Unnamed_6
Caption: ARENRF2 pathway, monoamine transport, and fatty acid elongation were acquired from the MSigDB (http://software.broadinstitute.org/gsea/index.jsp) (**Supplementary Table 3**)
Genes (5): ADRA2B, CYP2C19, ELOVL4, FXYD2, PGM2

Column: aging-12-103965-s004..xlsx-Sheet1-Unnamed_7
Caption: ARENRF2 pathway, monoamine transport, and fatty acid elongation were acquired from the MSigDB (http://software.broadinstitute.org/gsea/index.jsp) (**Supplementary Table 3**)
Genes (5): ADRA2C, CYP2C8, ELOVL5, GSTA2, PRPS1

Column: aging-12-103965-s004..xlsx-Sheet1-Unnamed_8
Caption: ARENRF2 pathway, monoamine transport, and fatty acid elongation were acquired from the MSigDB (http://software.broadinstitute.org/gsea/index.jsp) (**Supplementary Table 3**)
Genes (5): AGT, CYP2C9, ELOVL6, HMOX1, PRPS1L1

Column: aging-12-103965-s004..xlsx-Sheet1-Unnamed_9
Caption: ARENRF2 pathway, monoamine transport, and fatty acid elongation were acquired from the MSigDB (http://software.broadinstitute.org/gsea/index.jsp) (**Supplementary Table 3**)
Genes (5): AGTR2, CYP2E1, ELOVL7, HMOX2, PRPS2

Column: aging-12-103965-s004..xlsx-Sheet1-Unnamed_10
Caption: ARENRF2 pathway, monoamine transport, and fatty acid elongation were acquired from the MSigDB (http://software.broadinstitute.org/gsea/index.jsp) (**Supplementary Table 3**)
Genes (5): CARTPT, CYP2J2, HACD1, JUN, RBKS

Column: aging-12-103965-s004..xlsx-Sheet1-Unnamed_11
Caption: ARENRF2 pathway, monoamine transport, and fatty acid elongation were acquired from the MSigDB (http://software.broadinstitute.org/gsea/index.jsp) (**Supplementary Table 3**)
Genes (5): CHGA, CYP3A4, HACD2, KEAP1, RPE

Column: aging-12-103965-s004..xlsx-Sheet1-Unnamed_12
Caption: ARENRF2 pathway, monoamine transport, and fatty acid elongation were acquired from the MSigDB (http://software.broadinstitute.org/gsea/index.jsp) (**Supplementary Table 3**)
Genes (5): CHRM5, CYP3A43, HACD3, MAFF, RPEL1

Column: aging-12-103965-s004..xlsx-Sheet1-Unnamed_13
Caption: ARENRF2 pathway, monoamine transport, and fatty acid elongation were acquired from the MSigDB (http://software.broadinstitute.org/gsea/index.jsp) (**Supplementary Table 3**)
Genes (5): CHRNA4, CYP3A5, HACD4, MAFG, RPIA

Column: aging-12-103965-s004..xlsx-Sheet1-Unnamed_14
Caption: ARENRF2 pathway, monoamine transport, and fatty acid elongation were acquired from the MSigDB (http://software.broadinstitute.org/gsea/index.jsp) (**Supplementary Table 3**)
Genes (5): CHRNA6, CYP3A7, MAFK, SHPK, TECR
